Paper: PMC13737977
Source: Rummagene, which extracts columns of genes from supplementary tables. Genes are given as human symbols even where the study used another organism, and not in the table's order.

Column: ao6c06857_si_001.pdf-21-C1
Genes (20): POLR3G, SUPT20H, POLR3E, C3, MIEN1, C5, BBS9, C4A, PLAC8, POLR3F, C2, TBL1XR1, C9, C12orf57, CD82, NUCLEOLIN, CKLF, C7, C6, POLR3H
